Paper: PMC11907465 (part 1 of 5)
Gene lists read by software from the paper's tables and supplementary files (Rummagene). Names were converted to human gene symbols, whatever the organism studied; row order is not kept.

Column: mmc1.xlsx-Table_S1-M1_Score
Genes (13): IRF1 CXCL10 CXCL9 CCL5 CCR7 IL1A CD86 IDO1 CD40 IRF5 CXCL11 IL1B IL6

Column: mmc1.xlsx-Table_S1-M2_Score
Genes (27): CTSC CTSD VEGFC CD276 IRF4 TNFSF8 LYVE1 CTSB MSR1 CCL22 MMP9 IL4R TGFB2 MMP14 CLEC7A TNFSF12 CCL20 MMP19 VEGFA CCL18 CCL4 VEGFB TGFB3 TGFB1 FN1 CCL13 CTSA

Column: mmc1.xlsx-Table_S1-Anti-inflammatory_Score
Genes (4): CD163 APOE MAF SELENOP

Column: mmc1.xlsx-Table_S1-Glycolysis_Score
Genes (22): ENO3 ENO2 GAPDH PFKP PFKL HK2 TPI1 GPI PGAM1 SLC2A1 LDHA PKM HK3 ALDOB ALDOC ALDOA PKLR ENO1 HK1 PFKM PGK1 PGAM4

Column: mmc1.xlsx-Table_S1-Hypoxia_Score
Genes (14): CDKN3 P4HA1 ENO1 NDRG1 ALDOA PGAM1 LDHA TPI1 ADM SLC2A1 VEGFA TUBB6 ACOT7 MIF

Column: mmc1.xlsx-Table_S1-EMT_Score
Genes (77): SPINT1 COL6A3 SPARC ZEB2 HOOK1 FN1 GALNT3 ERBB3 COL3A1 VIM CDH1 CLDN4 MAP7 LOXL2 CTNND1 DYNC1LI2 PCOLCE DACT1 POSTN AEBP1 MARVELD3 AP1G1 PDGFRB IRF6 COL6A1 COL6A2 NAP1L3 COL1A1 INHBA BNC2 FBN1 COL5A1 GPC6 CNOT1 AXL COL1A2 COL5A2 FSTL1 CGN PMP22 OCLN MYO5B OLFML2B LRRC15 SULF1 ESRP2 ADAM12 COL8A1 ATP8B1 VCAN COL10A1 ITGA11 CNRIP1 MARVELD2 ESRP1 MMP2 CDS1 EMP3 FAP NID2 GYPC ADGRG1 CMTM3 CDH2 GRHL2 SYT11 CALD1 MSRB3 ANTXR1 THBS2 ADAMTS2 ANGPTL2 ADAMTS12 HTRA1 F11R SPOCK1 PRSS8

Column: mmc1.xlsx-Table_S1-Proliferation_Score
Genes (23): MCM5 FEN1 TOP2A MYBL2 H2AZ1 MCM4 CCNE1 TYMS BUB1 AURKA MKI67 HMGB2 ZWINT PLK1 FOXM1 CCND1 PCNA MCM2 CCNB1 DEK E2F1 MCM6 MCM3

Column: mmc1.xlsx-Table_S1-MHC-II_score
Genes (13): HLA-DOA HLA-DQA1 HLA-DRB1 HLA-DQA2 HLA-DOB HLA-DQB2 HLA-DPB1 HLA-DMB HLA-DRA HLA-DMA HLA-DRB5 HLA-DPA1 HLA-DQB1

Column: mmc4.xls-A-Unnamed_7
Genes (1690): ARID3A BCL7A RPL37 THAP2 DNMT3B ETV3 GADD45B EZR SIGLEC11 MNMIP1 PCSK1 MT-CO1 RPL27 RHEX CAT FILIP1L EGLN3 ZNF556 SLC24A4 RAB24 EEF1A1 PDE2A MGARP ARHGAP4 NAAA KTI12 IMPA2 FKBP11 LIPA MGAT1 FBN1 RGS14 VSIG10 TINCR KCNC3 NR4A2 GPR15LG ADGRE5 MMP25 GNL3 PIGR IDI1 CTTNBP2 ZBTB7A SLFN11 ZNF224 SLC25A33 MCL1 CASP9 CFAP44 RBM22 EIF3E ARL17B C11orf86 RCBTB2 CHRDL1 TBC1D8 CTTNBP2NL ZNF287 MAPRE2 RPS25 SH2B3 PUM2 UBC MT-ND1 RYR1 SERINC5 CD8A CLDN8 DDX46 NHERF1 EEF1B2 RPL13 MNT ATG2A TLR7 GNB3 CXCL12 REL ZNF263 DUSP4 CTSO TWIST2 TNFRSF10B CDK2AP2 TBC1D17 LOC102723407 ABHD18 SUCLG2 HPS1 NID1 SLC38A11 ZDBF2 CUL4B ZFP36L2 CD79A LSP1 JUNB RPL6 PDCD4 EIF3H APBA2 DEPTOR FNBP4 SLITRK6 CIDEC SLC18B1 RPL26 EIF2AK3 ACKR2 MYH3 CA7 HES1 NMRK1 RAB17 POLR2A THG1L ASPRV1 FCMR ADAMTS1 CDK2AP1 UBR5 PPIL4 ZNF737 ZNF571 ITIH3 SPAG9 RLF RAB5B SLC18A2 HES4 ZNF713 LIFR EIF3A HNRNPA1 ASB2 SRGAP2B RBM38 BST2 TPPP3 EVL CARS2 KIF13B ZNF749 SYTL3 TMEM170B SACS TAL1 SHISA3 OTUD7A ALG13 CCNG1 CDH5 SLC5A9 SPN VSTM2A NPC2 TAF9B RPL29 ZNF726 LRP5 HGSNAT CLASP2 RPL34 DNAJC2 PDCD7 NTRK2 RBM4 ITGA4 NHERF4 PRR5 TMEM14B PRMT3 KCTD5 RPL36 LRRN2 LDLRAD1 LUM TPH1 FXYD6 FAM110A DOK5 ABCG2 SLC35F1 AOC3 INSL5 PPP1R21 RGS18 BAG1 SNRPN KLF4 ZC3H6 CREM ZMYM2 ALDH6A1 CDHR5 NFATC2 SIX5 RAB9B TMEM100 HMGN2 CFAP210 PTX3 GCG SLIT2 MYCBP2 OXCT2 NAP1L1 HLA-DMA SNED1 MYO1A FBLN1 ZNF90 NXT1 F10 GPAT2 LYST OR51E1 MPEG1 C19orf38 FNBP1 P2RY8 FBXO16 IPO5 TRIR SPNS3 BUD23 MSMP CREBRF ITGA8 EIF2AK4 TLN1 CTSF ATP5MC2 GABARAPL1 C3orf70 PHYHD1 SELENOP MT-CYB ADAM28 SYTL1 FAM89B TRAF4 GAB1 RAE1 PLPBP PRKCB NRARP GPBP1 RPS26 DDX24 INSR ARHGAP26 KDM6B ZDHHC21 ADGRG6 HTT XYLT1 RGL2 BRD8 AFMID USP36 NPIPB11 NSG1 POU2F2 SST RAB20 DIPK2A TRIM44 SH3BGRL ADD2 GPR34 PLEKHO1 RERE PDE12 GUCY2C ADI1 HIC1 IL19 SIDT1 AARSD1 ME1 SV2B PLAAT3 ARIH1 CNRIP1 AQP7 CYP26B1 SPEF2 ARHGAP44 CD27 PHACTR1 CCND2 AHR SMAD3 PABPC4 NDUFA13 OGN CSNK1A1 MZB1 CXCL14 RCOR1 TTYH2 SLC40A1 SNX9 MAP3K3 ZNF304 RAB37 ZFP37 MEF2C ALG14 RPL19 PDZD8 LGALS2 RPLP2 COXFA4 RPL38 GOLGB1 ABTB1 CDKN1A ROBO4 TNFRSF13C EFCAB5 MYOM2 VASH2 RPS12 IL34 TAGAP IGF1 ADCYAP1 RAB40B RASSF2 ODAD3 MEX3A ARHGEF1 TOR1AIP1 LRRC4C CD300LB FHIP2B CD4 TMEM256 RASGRP2 ARHGAP21 HACD4 DDX49 WWP1 RSL1D1 DST ADAMTS7 ZCCHC3 SETBP1 SLC3A1 NOMO3 SCAMP5 RPS13 CTSZ FAHD2B RPS6 CCNH NRXN3 PSAP CADM3 PLCB2 CD200R1 SLC25A5 TSPAN2 CCAR1 RPS4X MS4A12 RPL39 ZNF761 FBL PIGS ZNF516 ZNF394 TMPO PIM2 AP1S2 NUP214 MFSD6L EDIL3 GAPT ACSM5 SLC18A1 PRELP SIX2 CKB CHD2 FRRS1L IMPDH1 QPRT P2RY14 FRMD4B HLA-DRB1 EIF3F RAB11FIP2 PPP1R17 STXBP5L ASAP2 FANCM CD177 AKR1C2 PHLDB3 MUC12 AKAP6 SCNN1B SLAIN1 PTRHD1 SEMA6B TMT1A TOR3A TOPORS CLCA4 TMA7 CRTAP TOMM20 TIPARP INPP5D IL36R NARF CCDC80 RASSF5 LY86 C1QTNF3 ROCK1 SSBP2 ZNF467 GAS6 TPCN1 MPZ STK4 DCBLD2 CA4 PER2 CACNA2D1 CNOT2 SUMF1 BIN1 NINJ2 SMAP2 PYROXD2 ITPRIPL1 LRRTM2 LIMD2 ZNF391 GRIP1 RBP7 RILPL2 MT-ATP8 RARA ANKRD62 TMEM219 PHYKPL CEP164 PIP5KL1 RPL37A EXOC2 FAU CPEB1 GATM TNFRSF1B THBS1 LMOD1 PLP1 RIMBP2 ADGRD2 CD99L2 LILRB5 SUPT4H1 GPR157 ATXN2 SCML1 C17orf107 ANKRD11 CHCHD3 FHL1 CDK5RAP3 ATF3 ZNF410 SULT1A3 ADGRE1 NME3 TBC1D15 CAMK1 OSR1 RPS14 CC2D2B PRKACB ASIP EPC1 ABCG4 PTGFRN LRP1 GAS2L1 PAX5 LYPD3 NCKAP1L CLCN3 LRRN1 SF1 TXNDC5 ALKBH7 TACC1 RPL12 MIF4GD WNT4 RRP12 RPL9 ELP2 CEACAM7 TOP3A GNA13 DMBX1 ERV3-1 SPOCK1 RPS3A GPR155 U2AF1 C6orf62 FABP1 EEF2 RAB11FIP1 RPL30 MPHOSPH8 PGM5 SGK1 ARGLU1 ZNF564 IGBP1 KIF19 CRYBB3 KCNQ1 CD1D MFNG RPSA FYN ACSF2 MMRN1 FHIT CD79B ZNF581 LFNG COX6C CBX7 ZNF497 RACK1 SLC17A4 AOC1 DNAJC4 ITM2C ATP8B4 PRKCA SLC25A3 ZFP36 F13A1 ZNF451 HOXA5 FOLR2 FGL2 DNPH1 THSD7A TSC22D3 EIF4A3 NPR1 C1QC YBX3 DOCK2 SLC25A6 DAAM2 HNRNPU ADAMTS4 KLHL13 SLX1A RNPC3 TTN NACA GALT PRPF38B RAD51D UBE2V1 FRMD5 SDE2 MAFF SCO2 MAN1A1 ASB9 MPP7 DMD CCDC141 ANKRD37 AFF3 SCGB3A2 CSF1R SRSF5 CLIC2 AIF1 SHD SERPINF1 INSIG1 CLNS1A SIDT2 ISG20L2 SUV39H2 ADRB1 ACSS1 PEBP1 INTS5 ABCA8 LST1 PTGFR H4C2 KCNJ6 GLA GPR183 PHLPP1 CRY2 CXXC4 PEPD NUCLEOLIN IGFBP7 TMEM123 NIPAL3 TSPAN11 IMMP2L ZNF568 ADH1B ST6GAL2 SNX29 CALCOCO1 CYBRD1 MAP10 HNRNPUL1 CCSER1 NOVA1 SLC35A2 HLA-DRB5 CHMP1B GPAT3 PAX6 MAMDC2 KPNA4 BRAF ODAD2 A2M CCR3 PAQR7 GPC4 MAF RASSF3 DDX3Y TBC1D4 ZZEF1 RGL1 TBC1D12 EID1 RPL5 LRRC41 NDUFA12 UQCRB TCF21 GPR3 KCTD15 ANKH ZNF331 ITM2B SELL FOXO3 TOP1 AKAP13 KLHL11 SDS SLC26A3 CYTH3 MAP2K6 BDP1 CHN2 HERC2 POLR2J3 SASH1 SLC6A9 LYPD8 TMCO6 TRPV3 WNT5B TMEM47 NGLY1 GRK6 TRA2A CD33 CEBPD TPRA1 CD37 HIGD2A GAS7 EIF1 NDUFS7 TBXAS1 ZG16 TDRD10 CD209 VEGFD TRHDE HES5 DISP3 SH2D1B CD160 CLYBL RNASE6 PPP1R8 CEP68 SHROOM2 MGP SHF TSPYL2 CSNK1D SLC2A11 TSPAN4 PRMT9 ADAMTSL3 BCL2L11 RAVER2 DENND1C MAP4K1 GUCY1A1 TOB2 TOR2A FOXN3 SURF1 AIG1 OTUD1 TMSB4X MYH15 OPHN1 MYCL H2AC25 PCDH11Y PPP1CB YJEFN3 NKX2-3 AP1B1 JUND YBX1 ALAD SEC11A DENND4C PABPC1 TNRC18 ZNF169 ITPR2 NCF4 TP53AIP1 DENND6B ADD3 JAM2 PANO1 CILP LCN6 RPS5 LILRA2 LETMD1 ZKSCAN2 FMNL1 NFAM1 ARL6IP4 RPLP1 KPNA2 C12orf42 CLDN5 LACC1 FRMPD1 SLC7A8 HMGN3 PATJ ELMO1 AOAH REM1 ABCA9 ERCC6 RASA4 CHP2 RNF103 PTPRE TNRC6B PFN2 STX2 TXLNB AFG2B ARL4C IPCEF1 MRTFB MPPE1 SCARA5 SLX4 CIRBP GTF2B RPL22 KIR2DL4 MANEA TAFA5 TRAF5 SELENOK HLA-DQB1 HLA-DQA2 SNCAIP C5AR1 FLT3 ADH1C PURB WDR49 TKTL1 BCL7C NR1H4 BCL3 HNRNPH1 RERG RAB3C FOSL2 CENPH PAPSS2 PXDNL METTL4 NFIX LDLR RECK SHTN1 HSD17B8 HSCB MPZL2 ABHD12 SH3TC1 SPIB ABCC4 NYAP2 NEU1 OTULINL HNRNPA0 RPS9 DYNLT4 EDN3 MT-ND2 RPS27A SGCA HTR2B JAML TOE1 ERFE RPS16 LYRM9 UBE2S RPL41 SAFB2 WLS DDX21 ZNF117 ANKMY1 NAIP FBLN2 FIRRM CARMIL2 PCBP2 PYY TKT LY9 KHSRP CPVL SHE JMJD1C PHKG1 FUS KIF22 FST PABIR3 SMIM3 MEIG1 EGFL7 BMP8B PUM1 SPART LGALS3 ZC3HAV1 KIF1B GSTM5 BORCS8-MEF2B MVB12B ATM KCTD19 RPS8 SEZ6L CLEC12A DPEP2 RPL15 RAB3GAP1 IZUMO4 MMP16 DCN RNASET2 FOSB RPL7 PTMA CBARP ZNF225 SNX33 NFKB2 PLAC8 HAUS8 CSF2RA KCNK12 SFRP2 CRYL1 FBXO34 TTC3 CCK PHF20 ELL3 CHPT1 C1orf54 PTPRC UBAP2L EOLA1 MARK2 VSIG2 SULF2 UBE2D4 CCNI2 MAP2K4 IMP3 UTRN LAMTOR4 RPS21 FOS MT-ND3 TRMT1 NDEL1 TRIM3 GLUD1 PGLS OS9 KLHL14 KIF20B MYL2 NFE2L2 NDUFA2 CFP MRC1 SLC25A44 WAS WDR45B C5orf24 ATF4 NENF GRAMD4 SHPK RPL14 RBM39 IBTK PBRM1 MFAP4 BEST4 PRR11 GNG2 BCAR3 RNF112 ELF1 HTR7 TRIM71 PBXIP1 MAEA ZNF610 RPL18 DISP1 RGS1 IL17RD RPS7 PABPN1 GYPC TSPOAP1 MACO1 ROBO3 RPS23 PPP1R9A CCDC146 GPRASP3 VWA5B2 RGS10 ZMAT1 FBXO48 TMCC2 SRGAP1 DENND2A ARPIN CDC42EP2 ANKRD12 RPL10A PRICKLE1 SND1 MEF2D CARD8 MT-ND4 ACYP2 CYSLTR1 SLC22A23 TRA2B PKN1 MT-CO2 EIF4B BTBD16 PTN ETF1 FGFR1 RNF139 VPS13C CEP85L APBB3 BIRC3 C1QB REPS2 CYP4F22 CLEC4G RPS17 NFATC2IP SIGLEC1 HBB RNASE1 GZF1 GPR42 ARPC1B ALDH3B1 RAMP2 CLEC17A ARFGEF3 CFD PHLDB1 MACIR MAPK1 RPL7A MCAM CDV3 HBEGF PMVK RFX7 RSPH14 ROGDI STX11 ZNF668 IQGAP2 NOP53 PADI4 RPL24 GAPDHS PPRC1 IVD FGF7 RPS11 ZBTB1 ZSWIM6 RPS15 NECTIN3 RPL31 DDX5 MKNK2 HSPA9 MS4A8 ARL4A PRDM10 CAMK2N2 KCNMB4 DPP7 ATP1A3 CCL25 MTSS1 CHGB RPL27A KANK2 ABHD5 DYNC1H1 FOXJ3 LTC4S PCP4L1 LMNA LRRC19 SMIM14 ZHX2 EP300 B4GALT1 CMBL PPCS MON2 CD302 CLU HERPUD1 DCAF4 ADCK1 PLTP GMFG CCDC12 SLC25A19 MSANTD1 NEK1 RAF1 ABCC5 RALGAPA1 MATR3 MTX3 AMPD2 HAL NLRP14 PAOX RPL21 RBM14 C20orf144 DMWD CHGA D2HGDH SCAMP2 PKNOX1 AQP8 IDS NDUFC2 EFEMP1 ACAD10 ANKRD65 ATRX METTL16 MT-ND4L GLIPR1 MCCC1 OTOP2 MIOS NMD3 SYNE3 ATXN7L3B FUCA1 CEP131 SRSF7 S100Z MALT1 ZNF831 TENT4B HEATR5B KRT10 FCRL5 PHGR1 PYCARD PIGZ RP2 ZNF141 CHERP UBE4A ARHGAP20 TMEM14C FCHO2 RTN2 EARS2 TOP2B TPR EIF2S3 CARD9 OXCT1 SLC46A3 RPS2 FOXO1 CCL21 SPAG5 YPEL4 SPATA7 MYCT1 BTBD7 PLCXD1 G3BP2 CRHBP CALHM5 MAB21L3 SESN1 RPL23A FAT4 PAMR1 IRF2BP2 UBL7 SIPA1 CCNY CYP26A1 CD320 LINS1 MOB3A ZNF184 GNRH1 AKAP9 TSPYL1 VSIG4 SLC9A9 SELENBP1 LPAR6 EMB CYB5R2 RAPGEF4 CDH19 TNXB RCSD1 RPL36A GUCA2A HAP1 NEUROD1 LGMN TXNDC16 NME4 SLC43A2 ZNF577 PTGES RNF130 NHSL2 PPP1R10 ARMCX1 JOSD1 MS4A6A MT-ND5 ZNF385A SRPX SDK1 NPIPA1 MIDN ICAM2 FN3K DDX18 CNTLN ZNF469 ADA2 MIMS1 OSBPL6 EIF4EBP2 EPHX1 ARHGAP1 CD244 FCER1A DAB2 VEGFA HLA-DOA PLD3 PTGDS USP22 CD55 ABCA6 PDE4B CNTN1 BEND6 TOMM7 HERC1 HPS6 ERCC5 SPINK2 FRAT1 ZNF280D ZNF695 GTF2IRD2B TESC ACAA1 TMEM71 ITGB5 SULT1A2 GJA3 CHL1 EIF3D KRT20 USP15 DONSON AGAP4 CELF5 FBXO9 PLVAP FLI1 FAM228B POTEE NDUFAF8 BTF3 ARHGAP5 RBM28 UNC5C IQUB GRK2 FZR1 TCFL5 ATP1B1 MT-ATP6 DUS3L H3C2 TRIM28 RPS20 TTLL7 ATG14 RBM3 ZNF646 GON4L CD1C FAM133B CPEB3 HLA-E RTL5 GALNT3 NBEAL1 DGLUCY EOLA2 ATP1B3 AVPI1 GAMT DDB1 NOG ARRB2 NARS2 RPL35A SLC66A3 RPL4 GFRA2 IPO7 TMEM154 HIVEP1 HLA-DMB SERTAD1 FGF13 KRT24 TTR PGAP3 RPL13A ASPG ZNF829 CHML CFDP1 ATP5MG EXTL3 SLFNL1 STON2 FAM53C TRAPPC6A FAM153A TUFM APOM CENPC PRCP MAB21L4 HOXB5 MPP2 ITGB7 SFRP1 SYAP1 RPS18 PER1 CSDE1 HLA-DPB1 SECTM1 CLEC10A VPS37B HDAC11 CHCHD10 ZNF548 KIAA2012 SPATS1 GRAMD1C SVEP1 TFDP2 TMEM121 CST3 CST7 SMPD3 TIAM1 RPS3 NAP1L2 HMCES GSTP1 SCN9A MFAP5 GNPDA1 SARAF PTPRD C1QA SMDT1 TIMM21 RGPD6 THNSL2 RPL18A VWC2 ZFP64 EFHC1 RGPD5 COBLL1 SC5D CAV2 CSRNP1 RPL10 DOC2B FRMD1 DDX27 RPL35 ZDHHC1 IGFBP6 STMN1 GPR160 INSC FASLG CLCN6 FBXO46 H2AZ2 EBI3 TPT1 PTGR2 RPS27 SH3BP1 FABP4 ADISSP P2RY13 PLAC9 UROS ANAPC2 USP37 TFRC PLEKHM3 ATP8B3 SESN3 ZXDB NFKBID RPL3 HDAC9 MAML1 P2RY10 PRSS27 CALM2 RNF175 COX8C CBX6 NAP1L3 PRDM6 JMY GNAS CD1E H4C3 SRGAP2C SLC1A1 DEGS2 RUFY3 ADAP1 RAB39B CIMIP2A REV3L MT-CO3 LIMCH1 TNFRSF14 WASF2 RPS15A C16orf89 TRERF1 CIDEB DDX6 EIF3L PLXDC1 METRNL SPATA6L NUP98 RPL17 SLC30A4 SRRM2 AHRR ADCY6 THEMIS2 SPAG16 SCN4B RPL11 TUBA1B RPS29 HLA-DRA HOXB13 PNPLA3 WDR97 GGT6 SETD9 NUDT11 IL18BP TAMALIN SLC16A7 PFKFB3 STMN2 BLVRB FOXJ1 NISCH LIN37 CYCS HAS1 ENTPD1 AHNAK UPK3A EPOR ARHGDIB THOC3 BCAM STAB1 CCDC15 MYADM MS4A7 HSPBAP1 CTSS LYVE1 HLA-DQA1 DPT DERL3 NLRP1 NFATC1 PAPPA SPDYA DELE1 FCGR2B BORCS5 RPS28 FOXRED2 ELF2 ZNF484 JCHAIN CYB561A3 SPARCL1 HNRNPH2 RANBP2 ASTE1 IFT74 PIK3CG UBE3B AXL FCGRT NR4A3 TSHZ1 HELQ VIPR1 PDE4A CHODL PPIP5K1 ENHO P4HTM RBBP8 H2AC21 RPL23 ALDH1A1 SORBS2 EVI2B NFIA GFI1B MGST2 THADA AMZ2 NEK9 AGO2 MTURN NR4A1 STK17B CLCN4 RGS2 RBM47 TSPAN33 MAP3K8 HOOK2 TTC19 CCL14 YPEL5 AKNA CHID1 SLC5A8 RRAS2 LRGUK PRADC1 UBN1 PTPN18 RPS10 CYP4F8 ZSCAN16 PXDC1 CCDC152 DYNC2H1 ZNF703 DDX3X GAN GALR2 HCLS1 MTCH1 MAT2A EDC4 BRI3BP RB1 SCAPER HLA-DPA1 HADHA CSAG1 CD74 BCL7B PLD4 FOXF2 ARHGDIG COMMD6 APMAP VDR PPTC7 USP2 CA1 RPS24 CHD1 RPL32 ERP29 CCNL2 TMEM88 GRN PBLD PLEKHG5 PTGER3 PIP4K2A CD163L1 MCUR1 IL1R2 ALKAL2 ITCH BAIAP2 SIAH3 LUC7L SRSF2 COX7C AMD1 SAMD4B OFD1 CCDC97 ZNF517 PIK3R3 CELF2 CHRNE VEPH1 POGLUT1 FMOD NIPSNAP3A DHRS7C TRPS1 EMID1 RUNX3 MEIS2 MTA2 LTK CLEC9A YPEL3 LMO2 MATN2 TMEM176B CCDC88B POLR1D ALOX15 CAMKK2 PPP4R3A PNOC NDUFA11 GNG7 COL23A1 CD36 PRNP CALN1 RPLP0 TNFRSF8 TRPM3 USP46 CACNA2D3 HECTD1 BCAS2 ABI3BP IGLL5 RGPD8 CABLES1 ANAPC15 ADK IRS2 STAG2 ZNF883 APOD FGF14 MZF1 CYP46A1 DGKZ BIN2 NCF1 CDH23 ERN1 DNASE1L3 PIGA GUCA2B B3GALT1 NAGA PAIP2B BCAS1 GPRC5B NAT9 LPIN1 PLA2G10 CCNL1 SLC16A12

Column: mmc4.xls-A-up
Genes (1329): CUX1 SIRPA TAP1 MDC1 PDZD11 FTL CD48 CPM CRLS1 SCG5 METAP1 TIMP1 NKG7 RIPK2 SYNE1 EPHA2 DESI1 PPM1A RSAD2 CXCL6 ATF1 SPSB1 FHOD1 CD82 ISCU RAN TWF2 COL6A1 TMEM267 PRMT2 DNAJB4 BRI3 MAPK13 ACLY PIK3IP1 MT2A DCTPP1 PLEK BCAT1 PLIN2 NME6 KCNN4 MMP7 MYC RND3 HIF1A BATF GRINA TNS3 SRP9 REG1A ADAMTSL4 SMCO4 ACOT7 INHBA DNAJB1 GCHFR IGSF21 SOD2 NIPA2 THUMPD3 APP CHI3L1 PTPN22 RAMAC PRR13 ELK3 FBP1 IL27 S100A2 IFI27 PPIC ATP6V0E1 RNF19B RHOH CBR1 HIBCH SEC61G CCZ1 TSPAN14 SQOR CCDC25 DNAJC10 TYMP LYSET CCDC126 TNF TMEM158 GADD45G ANXA4 AGPS SUMO1 SAT1 CCR1 TFPT IGFBP2 TRIB3 GPX4 CXCL3 PRKCD CAPG LITAF CXCL2 CALM1 PTAFR SH3PXD2B DNMT3A PSTPIP1 NT5E FMN1 GSDME GPX3 MRPS12 OLR1 IL7R NFKBIE ARPC5L ACOT4 GOLM1 TIMP3 HSPA4 P4HA2 RFK MYO1G TNFAIP8 RBX1 TCEAL9 APOC2 TMEM50A ALAS1 GUK1 GBA1 NAA16 SELENOW CTDSP2 GBP2 EMC7 PRELID3B ZMYND8 CLSTN1 CDKN2D GNB1 RAD23B JOSD2 COPZ1 FABP5 BIRC2 IL3RA PXK IER3IP1 RHOA PSMA3 RCAN1 GEMIN7 S100A10 DSE PSMD11 IFI6 IL1RN RABAC1 CHMP4B SWAP70 MPP1 NUDT14 ARF3 CCL20 MELK PLPP2 LGALS1 DOK1 HSP90AA1 CCL18 RALA USB1 AKIP1 MRPL15 RAB11A CAP1 NDUFV2 FN1 ELOC ERRFI1 ERO1A MUCL1 ATP6V1D UBE2E2 CD274 XRN2 CRLF3 GBP1 CARD16 HCFC1R1 NDUFB6 AK4 UBE2Z PDAP1 IL17RA LIMS1 PLXDC2 HCK ZFAND6 TREM1 RUNX1 RAPGEF2 CSNK2A1 PERP PRDM4 PPP2R5B C12orf76 NBN FGR OXLD1 MRAS SEMA4B IFNGR2 TNFAIP3 ZNG1E CACYBP PRKCH SLC25A37 HIPK2 BET1 COX6A1 PLAU VIM CLMN PARP12 STXBP2 SPP1 DOK3 PLPP5 CD40 F3 ANPEP HEXB ACE SOCS1 SCD KIFC3 GTPBP2 SPPL2A NME1 UBE2J1 IL1RAP CADM1 CYBA DCUN1D5 PICALM SLC29A3 LAMTOR5 CXCL8 GPN3 SIGLEC9 ACSL4 SH3KBP1 SPARC ERCC1 MMP19 EIF6 PPP6C PDIA3 CLEC4D BCKDK SUMO2 RPA3 ETS2 SIKE1 MITD1 MPV17 DENND10 SMC4 HSPA6 SAMD9 MCUB NCEH1 LAPTM5 HSPA1L HDAC2 FBXO6 RAB1A GNLY KDM5B CSTB STX12 SLC2A1 LGALS3BP ACP2 SPR MYOF TRIM21 DNAAF1 GK SLC61A1 CXCL10 LSS PSMA7 CD300E MARCO RHOC MYH9 VPS72 COL3A1 WSB2 SPINT1 ITGB8 CAVIN1 SYPL1 SRI FNTA NEK6 HMGN1 EIF4EBP1 HILPDA STAT1 MRPS18C DERL2 FHAD1 ARHGAP18 IFIT2 DR1 GPNMB CAPZA1 CALR FLOT1 DTX2 MMP12 MPZL1 KRT18 KYNU PSMA5 IFIT3 COA6 PIBF1 TEX30 NUMB LCP1 PHC2 PMP22 TANC2 MYDGF C1orf21 RPF1 BTG3 CIB1 ACTB LGALS4 FARSB ACVR1 GDF15 ANKRD10 ACER3 UBE2J2 MRPL44 PDPN PSMC1 HSPA1B FARSA KANK1 GNB4 RNASE2 PDE6D LNPK CHST11 MIS18A VMA12 ZYX ASPH LCN2 DLEU7 STAC BIK SNX2 ADAM9 OLFML2B ETFA NRG1 NUPR1 IL1B PRDX1 ZBTB43 BNIP3 NAB1 CD47 PSMB9 ARL8B MXD1 SPRED1 TSFM EREG OSCAR NRIP3 MMP1 SPHK1 DYNC1I2 DYNLL1 PHB1 SNX3 MYL12B P4HA1 WDR26 SLC5A3 IDO1 BNC2 PIK3AP1 C1RL CDCP1 DNAJA4 TNFRSF9 SCARB2 MTHFS IL1A MRPL40 PIGH SLC75A1 PSMA1 MESD NUDCD3 SURF6 POLR2C SRSF9 RRP36 SLPI GPR180 CXCL1 MSRB1 B3GNT5 RNF181 SETD3 SERPINB2 FAM20A AVL9 MFHAS1 ITGB1 FERMT3 IL32 RIOK3 GLIPR2 TRPV4 TM4SF19 CXCL5 KRTCAP3 MANBAL ISG15 AGR2 GTF2H1 CACNA2D4 MMP3 SLC25A24 ALCAM TSPAN15 PLIN3 MATK EEF1AKMT3 WBP4 FCER1G DNAJB11 ADRM1 CCDC134 EIF2S2 LYSMD2 PLP2 NIBAN2 SERINC2 C12orf57 CTTN JAG1 MREG HMBS FCGR2A OASL DNAJC3 NCK1 TFAM PSMD7 H2AJ CD109 PLEKHB2 CDKN3 SDF4 AHSA1 CASP1 PFDN2 BCL2A1 GPR137B PLA2G7 TNFSF13B TPI1 ATP6AP1 SP140 NAA10 ZNF593 RASA3 PPDPF SLC1A3 RAI14 TMEM70 CXCL11 ARID5B AP5B1 SLCO4A1 EYA3 XBP1 DZIP3 PRELID1 SCO1 GAPDH REEP3 HDHD2 SDC2 RPUSD1 TSHZ3 SDC4 SGTB SLC43A3 PHLDA2 SERPINA1 TRAF1 NMI SPCS3 MDK IDH3A CD81 CCL3L3 ARPC5 PSD3 PRSS2 SLAMF9 WTAP ACSL1 BHLHE41 CWC15 INSIG2 FKBP5 TRIP6 UQCR10 VPS29 HMOX2 PPP4C GATAD2B MCOLN2 ISCA2 METTL25B BTF3L4 PLEC MRPL14 SELENOT SLC7A11 CYP27B1 DHRS7 TFF2 TNFRSF12A SAYSD1 PPA1 CALU GBP5 TXNIP PTRH1 PSMD14 ACOT13 TMCO1 MYL12A CXCL9 SNAPC1 SNTB1 NOP10 BST1 ARL1 CD3D CCL4 UQCC6 IGF2BP2 GZMB GPI TPM3 SLC30A4-AS1 RAP2C ALDH3A2 NLRC5 QSOX1 PFKP CNIH4 RRAS IL23A LILRB4 ZBTB7B TNIP3 TSPAN3 SRP14 HPCAL1 SNRPB2 RAB31 SPATA13 CD276 COQ8B CLDN3 LCMT1 SDF2L1 CTSH NECTIN2 PLEKHM2 CSF2RB GCH1 GLRX HSP90AB1 CLEC4E FAABTP SLX9 PPBP KRT19 FBXO3 ARMC10 DTNB TNIK NUDC HMGB2 PPP1R18 ERBIN LAIR1 C2 PDCD6IP HSPA5 SLC12A2 TMEM60 EDNRB CALHM6 IL2RG RAP1A TXNRD1 CD63 PARP4 BEX3 TNFSF14 TM4SF1 SNX8 ATP6AP2 DLGAP4 GIMAP6 PPP4R1 HPRT1 PTGES3 CA2 TREM2 SBNO2 AQP9 HAUS2 GLUL HAT1 DEFB1 ZNF143 RPS27L H2BC5 FCGR3B CAMK1G FAS TTC9C SLC25A40 UGP2 SLC6A6 MYL6 TXNL1 IL10RB NRDE2 FPR2 TBL3 COMMD8 FERRY3 IFITM1 RETN DCPH1 ALOX15B PRAP1 MEI1 PPP1CC UBE2D1 ARMC5 SOX4 TIPRL SERPINB1 ABHD2 IFI44 UPP1 DENND2D CCL3 IRAK1 TMEM38B ATP6V1F MX1 NR1H3 MAD1L1 NIFK COPE MGST1 ADAM10 KMO SH3GLB1 TXNDC17 PCGF2 MED24 ATOX1 STOM NDUFB9 IVNS1ABP ISG20 ATP6V1C1 UBTD1 PLA1A KIAA0586 PEX11B HES6 AP1S1 ADIRF CSNK2B HAPLN3 CITED2 GALC APOC1 MRPL49 FPR1 DPEP1 ATP6V1B2 BAG3 ATP6V1H YWHAH RSPH3 ALDOA RASD1 ERP44 VCAN VPS8 STEAP3 LHFPL2 PTGS2 C1orf122 COPG1 ADAM8 HSPE1 P4HB CTSL IGF2R DTD1 SLA RRP1 ECM1 PTTG1IP USP18 DDX60L POFUT1 SDHD UNC13D MMP10 POLR2K LIF SHFL LCP2 HM13 RBP1 GFUS ELL2 MT1X TCAIM VPS39 RNF34 AGPAT3 SPINK1 CORO1C ABL2 RFC1 SLC9D1 CD2BP2 GAL3ST4 S100A12 S100A8 BTBD19 RIOX1 IER3 TMEM167A SMOX HS3ST3B1 STAT5A CGRRF1 S100B CRNKL1 HSD3B7 NTPCR AGRN FPGS FTH1 CHORDC1 AIFM2 WIPI1 KCNJ15 FNDC3B PSMB3 CD24 HDHD3 TNFAIP6 HRH2 RAC2 DNAJB6 KDELR2 SLC41A2 MYH14 ROMO1 MCEMP1 CBR3 TM7SF3 POLR3GL S100A6 CWC27 ACBD3 LLPH MANF SLC39A8 TADA2B GSTO1 ABHD10 SLIRP TNS1 HSPA14 SLAMF8 ARPC2 DYNLRB1 LRIF1 SSTR2 MPHOSPH6 BAX THAP1 SFT2D1 CLIC1 CNBP TM6SF1 SRP19 LY75 MSC ATP2C1 FLNA ACTR3 S100A9 TNNT1 FUNDC1 KIF5B CD44 STIP1 GXYLT1 MRPS22 OSM CTSD PDLIM4 HSD11B1 BLTP3B PSMC6 ATP6V1E1 PRSS22 ZFAND2A AGPAT2 CCDC32 TXN SOCS6 CCL5 SPCS2 GGT5 SCCPDH TMEM208 LAT SMIM15 CREG1 NUP37 BGN LDLRAD3 PTPRO TACSTD2 CLEC5A MRPL58 TMEM51 ST14 TPST1 PILRA ORMDL2 AQP3 CHMP5 ABHD17C GTF2H5 PYCR1 MICALL2 LYN ANKRD28 TRIM22 SLC49A3 CDC5L BMAL2 ARL11 MAL2 HSPA1A GEM CTSB BOLA3 DTX3L HSPH1 MTMR11 MAP1LC3A NACC1 VAC14 EHD1 PSME2 EXOSC4 CYP27A1 LDLRAP1 GPX2 KLHL6 SUCNR1 PRR14L APOL2 MTCH2 CYSTM1 CKLF MSANTD3 ARL6IP5 RBMS1 MRPS15 COL1A1 ADCY3 NFYC SAA1 MOB3B CCDC112 DPYD GBP3 SOWAHC VTI1A RSRC2 SMUG1 C1D ELF3 UBALD2 MRPS16 ATP6V0B NIBAN1 PSMD8 MORF4L1 CSF2 S100A11 FANCL SH3BGRL3 IER5L SLC9A6 PARP9 CSF1 DNAL1 BMP2K CCT5 CCL7 NINJ1 RHEB PFN1 ACOD1 HOXB2 SSB C1QTNF1 PTPN12 UBE2F LPL GPR84 CEACAM6 BUB3 RNF13 CCT3 TFF1 COL1A2 PLEK2 KRT8 CCT4 DKC1 FLT1 PCNA HERC5 UNC50 DFFA CLEC6A ENO2 DPH3 UCHL3 EPS8L1 PLXND1 PATL2 SLAMF1 GRAMD1A DNM2 SNX10 MRPS31 IFITM3 RASAL2 RFC4 SLC16A3 ANXA2 RRAGA DUSP10 DRAM1 MRPL1 MRPL18 GMNN MAP2K1 PDE4DIP GOLGA5 WDR1 CEACAM5 SLC39A1 ENO1 PKM SLC11A1 DENND2B CLN5 ITGAV FNIP2 COXFA4L3 HK2 CD53 TNIP2 CCNG2 NUB1 PMAIP1 KRT17 LAMB3 YIF1A TSC22D1 NDRG1 C19orf33 PDIA6 WDFY1 ZBTB38 NDUFS3 HSBP1 BRIX1 B2M TLR2 DTD2 MAP3K7CL BCAP31 WAPL CD151 GTF3C5 CTSA GPRC5A TSPAN8 CLDN4 PHF11 ADAM19 TMBIM1 RUBCNL MGST3 MACROH2A1 TDP2 MTF1 TMEM150B PDCD10 IER5 FCGR3A MRPL13 TUBG1 KLHL9 LAP3 N4BP1 TIMCC POMP STARD4 PACC1 PDLIM7 GRB2 RGS16 GPN2 SLC20A1 CPSF2 CPEB4 ARL6IP6 DPM2 MRPL42 TSPO NFS1 TMSB10 PGK1 ANGEL1 TES LACTB S100A14 SEMA3C TNFAIP2 CCL4L2 PLEKHF2 MSR1 IL6 HS3ST1 PDXK MMP14 PPIF RECQL PLGRKT HSPD1 GDI1 TNFSF15 LRRC59 PYROXD1 PMEPA1 PYGL NFE2L3 TFF3 GIMAP4 CSF3 PEA15 PDCD5 MMADHC MRPS26 PRSS8 FCGR1A GNPTAB PAPSS1 ILK POP7 ABI1 CKAP4 DNASE2 OAS2 BCL10 HSP90B1 CLDN1 UTP6 IPPK FGD5 MRPS23 BHLHE40 YWHAG GCA BEST1 SSR3 RAB13 PPP4R2 DOCK4 CST6 C19orf25 FCHSD1 ISY1 YKT6 DDX23 ANKRD22 GTF3C6 CD59 ITGA5 GSTZ1 IRAK2 FAM124A SLC16A10 RTN4 CCRL2 P2RX4 SF3B6 EPCAM SMARCA4 TMEM140 SLC2A3 CALM3 HEY1 VDAC1 IL15RA MEA1 CD164 DUSP16 OPTN GRPEL1 EHD4 ARLN VRK2 VAMP4 CYRIB G0S2 ATG5 FKBP15 VAMP5 SPRING1 MRPS18A UBE2L3 RAB25 VCF1 C19orf12 MCTS1 UTP18 ACTN1 MBD4 PKP3 CYB5A SDCBP RARRES1 ATP6V1G1 SLFN5 NBR1 TMEM120B ATP6V1A RASSF4 ANGPTL4 CEMIP KIAA2013 YWHAE UBE2K CARD19 LDHA NFKBIA SLC2A5 TUBB UGCG IFIH1 B3GNT2 ZNF706 CTSC SMIM29 KLHL2 PTP4A1 PROCR ST3GAL6 PSMB8 GLE1 MAD2L2 PI3 PLD1 VKORC1 ANXA5 DENND5A COX7A2 AURKAIP1 EML4 NPC1 LY6E PLXNA1 OCIAD2 TMEM63B CLPP HMGA1 IFNB1 MCFD2 MRPL17 CYBC1 FKBP4 GGH ATP13A3 GABARAPL2 IL2RA CCDC90B RIGI SPINK4 CD58 RAB5IF OLFM4 IL4I1 ZGLP1 OLFML3 PGAM1 C18orf32 ETV7 ANKLE2 HTRA1 PSMA4 RAC1 SLC11A2 BASP1 CLIC4 PSMB2 LIMK2 S100P AP2S1 TMEM255B LSM10 TRIP12 S100A16 ZDHHC20 ZNF281 TNIP1 BTG1 SIGLEC5 EPSTI1 NFKBIZ STOML2 SLC17A5 MTX1 GALE AMPD3 CD9 EMC3 TCIRG1 TPM4 CDK1 UBXN2B PGD MRPS6 SRSF4 LRP12 DNTTIP1 HSPB1 MRPL52 SLC31A2 SERPINH1 TGM2 PDZK1IP1 ALOX5AP CMPK2 RAB10 ANXA3 HERC6 IQSEC2 NCF2 PPARG DENND3 EMC2 MT1F SERPINE1 ARID5A PSMC2 MINDY2 MISP CLDN7 HPSE ADM CISH NAA20 PSMB6 REG4 TTL APOE UXS1 PDSS1 MIF FMNL2 PLA2G15 VBP1

Column: mmc4.xls-B-Unnamed_7
Genes (688): SOX15 IRF1 EDA PLP1 SLC16A7 SFTPD RPL31 ADORA3 ZFHX3 HBB IFITM2 KLF10 C1QTNF3 AHNAK OLFML2A OTOP2 HLA-DMA RPL9 CEBPD RIPOR2 PDK4 WDR36 NRROS CEACAM1 ZNF699 TMEM170B HACD4 VSIG2 TMT1A GPRASP1 RPL11 PPM1F BATF3 STON2 ASB9 NR4A1 RPS27 RPS27A GUCY1A1 CD36 NCF1 BIN1 PCP4L1 PGM5 GRIN2C CLEC4G C1QC SH2D7 SOX2 SORCS1 GPR162 SLC18B1 EMP1 RPS8 ZFP36L2 FAM53B SIRT1 CD200R1 CLDN11 BOC CALCOCO2 INSR GRIA4 LYPD2 SRSF5 LENG9 MGP RPS24 CXCL12 CCDC146 CKB LRRC4 LIMCH1 AMPD1 IGSF10 C1QA NCF4 CA1 PLA2G10 TRIM60 SLC26A3 RAPH1 FSCN1 SSBP2 EFEMP1 CHL1 KLF9 EIF4B KRT222 EIF3F LIFR EIF1 GUCA2A DTD2 FCGBP EEF1A1 RPL15 TIMD4 SCN9A ADRA2B PREX2 SPMIP7 CD1C SMCHD1 CA4 IFI16 ASCL1 RPS3A CFD NLRP3 IGF1 NISCH RPL5 FCER2 CHP2 PRDM11 TOB2 LYPD8 MDM4 AOAH ARL4A ERO1B SLC40A1 WNT9A ZNF300 APOBEC3B DEPTOR CTSF FCGRT PTGDR2 OSBPL6 LST1 CCSER1 ARC DENND2C PDGFC RPS15A SLC4A4 THEMIS2 RPS4X AQP8 ANKRD44 FGL2 PRKCB SPTLC2 GIMAP4 EVL FAM13A CALM2 HTR7 UST SLC22A23 NUDT16 CSF1R CAPS2 MIER2 RIF1 BCAR3 EPS8 AHRR GAS7 HDAC9 RPL4 ABI3BP RPL29 SELL ACSF2 RACK1 FGFBP2 UBXN11 ZG16 ME1 MS4A12 TRMT1 ADISSP TNFAIP2 RPL36A POLB C4BPB HTR2B TNFRSF25 MTSS1 LOC102723407 CRIP3 NEXN RPS17 A2M EBI3 NAALAD2 C14orf132 CNTRL RCSD1 SMAD3 EMB B4GALNT2 SEMA3E KIF20B PRR5 ITLN1 ZNF180 FXYD1 GFRA2 NR4A2 PTN SSH2 HMGCS2 ARHGAP6 ARHGAP5 IL10RA MAP3K8 RPL35A CLEC4E SOD3 ARHGAP24 RPS20 PTGER3 MAPK7 SEZ6L CLEC9A KLF4 GIMAP7 NACA CIRBP CD302 PTGDS TCF21 MAGEH1 RBP7 LHFPL6 CBFA2T3 IL1R2 TPPP3 GLIPR1 RAB3D ZNF264 RPL18A PCDH12 HHIPL1 RGL1 RPS25 FRMD4B PHYHIP GATM SYNE3 C11orf21 DPT PELI1 PTK2 NFIA EMID1 IQCN CLCA1 THRB RPL6 TATDN3 FBLN1 TEKT3 CNNM1 GNG2 PCK1 CSGALNACT1 RGL2 PDCD4 GABRB2 CMKLR1 MYH11 FILIP1L SCN1B FEZ1 ADAM15 SYDE1 UGT2A3 PDGFB GCNT1 SEMA6D SCIN NLRP1 PLTP RPL7A RPS28 PCSK2 ZNF197 FLI1 HEPACAM2 KRT20 ARHGAP45 RPL24 CA7 PHGR1 FRAT1 RPL21 PIGR SCML2 C7 TSPAN4 FMO5 P2RY6 ARRB1 RPL22 FKBP5 GAPT RPL30 AFF3 SRGAP1 SMAP2 RIBC2 OSR2 JADE2 P2RY14 FOLR2 CNGA1 MFNG RPS3 CYSLTR1 TTN TSC22D3 MVB12B KLHL13 ZBTB16 DCN IER2 RPLP2 SECTM1 RPS16 PLD4 NUP214 APCDD1 CLEC10A GYPC CRYAB RNASE1 SPINK2 CDH19 IGLL5 RPS6 SLC24A4 RPL19 SIGLEC11 S100A12 COLEC11 MRC1 RPL32 COLEC12 EIF3D ZRSR2 RPL27A RPL13A HLA-DPA1 VEGFD POU2F2 CRYBB1 CTNNA3 SLC9A9 OAS1 TNFSF10 LRRD1 ADH1B CFP ATM DMD LARGE1 WARS1 TFAP2C ABCA6 TCEAL7 DAAM2 EEF2 CTTNBP2 RPL27 KCNQ1 HBD FBXO16 ZNF443 CYSLTR2 ZNF594 SPARCL1 NFATC2 HOXB5 PNOC TLE4 DENND4A VSIR CCDC141 RPS14 ITM2C TIFAB SLC25A6 EEF1D FOXO3 ADRB2 C1R PCDHGB6 EIF3E BEST4 RRAS2 WWP1 KLF2 ZDHHC1 PLAAT3 CNRIP1 TSPAN33 GFRA3 CCN5 FOSB OXA1L GPBAR1 PABPC1 SRGAP2B SYNM SH3TC1 EXOC3L1 ADGRG6 DNASE1L3 RPS2 C1QTNF2 TSPAN32 CD248 CLEC12B ZNF416 ADAMTS10 PSIP1 ITSN1 RPS13 DNM1 DMWD KBTBD12 P2RY13 EPHX1 WASF2 GAMT RPL13 RPL18 NRXN1 PYY CPED1 ABRAXAS1 TBL1X PI16 NXPE4 KCNJ11 RHBDL3 PLAC8 MS4A6A PKP2 PAQR7 FBXL22 AKR1B10 MAF FCER1A FUCA1 TDRD10 RPS11 TNXB METTL27 MUC12 CD177 KIAA0513 RPS7 CABLES1 FCN1 HRH1 TNFRSF11A ABCA9 EAF2 PLAC9 MAMDC2 CLCA4 SFRP2 PRPF38B AXL DSCAML1 LMO2 CHN2 SGMS1 SF3A2 DES N4BP2L1 ATG16L2 SHE CADM2 PLAAT4 LTC4S STOX2 NUDT13 UGT2B17 STAB1 PIWIL1 RPL34 MYOCD SHPRH KIR3DL2 TTYH2 LGMN CLEC3B TEX12 SELENBP1 FFAR2 EEF1B2 SIDT1 CST3 MAN1A1 SLC38A12 RPS12 PDE7B RPL23A GUCA2B KCNMB4 VAMP5 HCST ZNF467 TGFBR3 LYVE1 MFAP5 PIM2 TSLP FCRL5 MPEG1 VSIG4 QPRT AP2A2 ARRDC2 HSD11B2 TMCO6 FGD3 CD209 MEF2C PID1 C1QB MFAP4 EIF3L RPL17 DCK DNAI4 ZFP37 SULT1A1 FOS CAVIN2 SHMT1 SVEP1 NXPE1 PADI4 LOC102724971 STK17B CPE ITGA9 IGFBP6 CD163L1 SIGLEC1 MTURN CSRNP3 UPK3A MYRIP RPL37 RPL26 GPR171 DNAAF9 HAND2 ERCC2 STMN2 RASGRP4 MS4A7 GCNA GFRA1 RPL12 RPH3AL EGFL7 VXN PTGIR PGA5 C5AR2 SCN7A GAS6 ASCL4 SLC16A11 IL10 TULP2 HOXA3 GPR155 IFT74 SCARA5 RPL7 SRGAP2C ABCA8 SULT1B1 RERGL RPL3 SETBP1 RPS18 STARD13 NAV2 MYO7A SELENOP FLT3 ADAM33 APOBEC3A TXNIP FOXRED2 AKAP19 NACC2 HERPUD1 DRC1 CRHBP F13A1 RERG JCHAIN BIRC3 RPL10A ZNF329 FAM117B GJC2 SMARCD3 LRRC4C FABP1 PLEKHG5 TPT1 RPS23 NHERF2 BMP5 BLVRB CD101 UACA SESN1 CX3CR1 ELMO1 LGI2 GIMAP1 NOP53 SCN11A MATN2 ROBO4 AP1S2 XPNPEP2 CCDC80 SESN3 FRMD3 MYOC ACTG2 CD1D RIC3 TDRD15 LPAR6 KLF7 CEACAM7 ZSCAN18 KANK2 MYOT DYNC2H1 MS4A4A GPR34 CALHM6 ADGRE5 OTULINL JAML CILP MOGAT2 LILRB5 JUNB DHRS9 CDX2 HBA2 SRGAP2 TNFRSF17 DRC7 COL21A1 GSTM5 HPGDS FCGR2B ENHO INKA1 HIC1 YPEL4 GPR12 BTF3 RASGRP2 EEA1 GIMAP2 OGN CPVL RPL14 ASGR2 EPN2 HBA1 ASPA EGR1 RPL23 PER1 RPL10 ALDH1A1
